Source: Rummagene, which extracts columns of genes from supplementary tables. Genes are given as human symbols even where the study used another organism, and not in the table's order.

Genes (9): FKBP4 HDAC5 OPRM1 FAS CREB1 AKT1 TCF7L2 FOXP3 VRK2
Column: 41398_2018_Article_234.nxml--Gene
Caption: Additional gene-level information in the significant modules, DGM-5 and DGM-17, is summarized in Table **2**  Mood disorder-related genes in significant modules and summary of their relevance to mood disorders from the literatureOPRM1HDAC5CREB1FOXP3FASFKBP4AKT1VRK2TCF7L2

Paper: PMC6125582
